Paper: PMC12554398
Source: Rummagene, which extracts columns of genes from supplementary tables. Genes are given as human symbols even where the study used another organism, and not in the table's order.

Column: JAH3-14-e041298.nxml-Table_2-Affected_gene
Genes (5): DSG2 MYH7 MYBPC3 LMNA RRAGD

Column: JAH3-14-e041298.nxml-Table_3-Affected_gene
Genes (13): ACTC1 TNNC1 TPM1 VCL PLN MYBPC3 NEXN MYH7 LMNA ACTN2 TNNT2 TTN TNNI3
